Paper: PMC12561791
Source: Rummagene, which extracts columns of genes from supplementary tables. Genes are given as human symbols even where the study used another organism, and not in the table's order.

Column: biomedicines-13-02569.nxml-Table_2-Ortholog
Genes (61): ANKRD12, ASH1L, ASH2L, BMP2, BMPR1B, BTBD18, CDC42, CHD7, DONSON, DPY30, DSCAM, ERBB4, EVX2, FGF8, FGFR3, FRK, GART, GATA4, GGPS1, HAND2, HMGCR, HOXA10, ITGB1, ITSN1, JARID2, KDM5A, KIF1A, KMT2A, KMT2C, LAMA5, LRP2, MEN1, NACA, NR2F2, NTN1, NUMB, PAXIP1, PDGFA, PDSS2, PSMD7, PYGO2, RBBP5, RNF40, RPL13, RPL14, RPS24, SETD1A, SETD2, SHH, SMAD3, SON, SPG7, TBX1, TBX20, TIMP3, TTN, UBE2B, USP36, WDR5, WDR82, WNT9B
